Paper: PMC11135151 (part 1 of 4)
Gene lists read by software from the paper's tables and supplementary files (Rummagene). Names were converted to human gene symbols, whatever the organism studied; row order is not kept.

Column: BTM2-9-e10519-s007.xlsx-U937_A549_Vs_U937_Media1-Gene_ID
Genes (2465): AARS1, AARSD1, ABCA2, ABCB7, ABCB8, ABCC10, ABCC4, ABCD1, ABHD11, ABHD17A, ABHD4, ABHD6, ABI1, ABLIM1, ABRAXAS1, ACAA2, ACADM, ACADSB, ACAP3, ACAT1, ACOT13, ACSF2, ACSL5, ACSS1, ACTA2, ACTB, ACVR1, ACVRL1, ACYP2, ADA, ADAM15, ADAM17, ADAM8, ADAMTS14, ADAMTSL4, ADAT1, ADCK5, ADCY4, ADD3, ADGRA3, ADGRB1, ADGRE2, ADGRL1, ADH5, ADIPOR1, ADRB2, ADRM1, AEN, AFF2, AFMID, AGAP6, AGO4, AGRN, AGTPBP1, AHCY, AIDA, AIMP1, AK6, AKAP8, AKR1A1, AKR7L, AKT3, ALCAM, ALDH16A1, ALDH3A2, ALDH6A1, ALDH9A1, ALG1, ALG2, ALOX5AP, AMDHD2, AMH, ANAPC16, ANAPC2, ANK2, ANKDD1A, ANKMY1, ANKMY2, ANKRD13D, ANKRD27, ANKRD36, ANKRD36B, ANKRD36C, ANKRD46, ANLN, ANO10, ANO6, ANO8, ANP32B, ANXA1, ANXA2R, ANXA5, ANXA7, AOAH, AP3S1, AP5B1, AP5S1, AP5Z1, APAF1, APBB1IP, APLP2, APMAP, APPBP2, APPL1, ARCN1, ARF4, ARFGAP1, ARFGAP2, ARFGEF1, ARGLU1, ARHGAP12, ARHGAP15, ARHGAP18, ARHGAP4, ARHGDIA, ARHGEF1, ARHGEF19, ARHGEF3, ARHGEF7, ARID1B, ARID4B, ARIH1, ARK2C, ARL1, ARL14EP, ARL17A, ARL3, ARL6IP1, ARL6IP5, ARMC10, ARMC5, ARMCX5, ARNT, ARPC3, ASAH1, ASB1, ASB6, ASB8, ASL, ASPNAT, ASPSCR1, ASS1, ASTE1, ATAD1, ATAD2B, ATAD3A, ATAD3B, ATF2, ATG2A, ATG3, ATG4B, ATG4C, ATG5, ATP10D, ATP11A, ATP11B, ATP13A1, ATP2A1, ATP2B4, ATP2C1, ATP5F1C, ATP5F1E, ATP5MC2, ATP5MG, ATP5MJ, ATP5PB, ATP5PD, ATP6V0E1, ATP6V1B2, ATP6V1D, ATP6V1E1, ATP8B2, ATP9A, ATRAID, ATXN10, ATXN1L, ATXN2, AURKA, AURKB, B2M, B3GALT6, B4GALT4, BACH1, BAHCC1, BARX1, BATF, BBS12, BCL10, BCL2, BCL2L13, BCLAF1, BCOR, BCORL1, BEND3, BEND6, BET1, BHLHE40, BHLHE41, BICDL1, BIRC2, BIRC5, BLOC1S5, BMF, BMPR2, BOD1, BOP1, BORCS6, BORCS8, BRAF, BRAT1, BRD7, BRD8, BRD9, BRK1, BRME1, BRPF1, BRWD3, BST2, BTBD10, BTD, BTF3, BTG1, BTK, BTN3A2, BUB1, BUD31, BYSL, C11orf68, C12orf75, C14orf119, C19orf38, C1orf159, C1orf21, C2, C22orf39, C2CD5, C2orf42, C2orf72, C2orf76, C2orf92, C5, C6orf47, C8G, C9orf40, C9orf85, CA11, CAB39L, CACNA1A, CACNA2D4, CACNB3, CACTIN, CALCOCO2, CALM2, CAMLG, CANX, CAPN15, CAPRIN2, CARD9, CARS1, CASP3, CASP4, CAST, CAT, CATSPER2, CBLB, CBX6, CBX8, CCDC117, CCDC121, CCDC144A, CCDC150, CCDC167, CCDC174, CCDC25, CCDC28A, CCDC57, CCDC6, CCDC71, CCDC77, CCDC78, CCDC86, CCDC88B, CCDC9B, CCL2, CCNA2, CCNB1, CCNB1IP1, CCNB2, CCND3, CCNDBP1, CCNE1, CCNG1, CCNG2, CCNI, CCNJ, CCPG1, CCSAP, CCT4, CD109, CD244, CD300C, CD4, CD44, CD48, CD53, CD55, CD74, CD79A, CDADC1, CDC14B, CDC25B, CDC26, CDC42EP3, CDC45, CDC5L, CDC6, CDCA2, CDCA4, CDK1, CDK10, CDK12, CDK14, CDK19, CDK5, CDK7, CDK8, CDKN1B, CDKN2AIP, CDKN3, CDS2, CEBPG, CELSR3, CENATAC, CENPA, CEP120, CEP152, CEP20, CEP55, CEP57, CEP57L1, CEP63, CEP83, CEPT1, CERKL, CERS2, CES1, CETN3, CFAP36, CFAP410, CFAP44, CFAP92, CFDP1, CHAF1A, CHAF1B, CHD5, CHERP, CHKA, CHMP5, CHMP6, CHORDC1, CHP1, CHPF2, CHST12, CHTF18, CHURC1, CIAO2A, CIITA, CIRBP, CIRSR, CISD2, CITED2, CKAP2, CKAP5, CKS1B, CKS2, CLASP2, CLASRP, CLCF1, CLCN3, CLDND1, CLEC12A, CLEC12B, CLEC1B, CLIC2, CLIC4, CLINT1, CLIP2, CLK1, CLK4, CLN6, CLNS1A, CLSPN, CLSTN3, CLTA, CLU, CLUH, CLYBL, CNEP1R1, CNIH1, CNIH4, CNNM2, CNOT10, CNOT12, CNOT6, CNPY3, CNTNAP4, COA8, COG2, COG3, COG6, COL9A2, COL9A3, COMMD3, COMMD4, COMMD6, COMMD7, COP1, COPB1, COPB2, COPS4, COPS5, COPZ1, COQ4, COQ5, CORO6, COX7A2, COX7A2L, COX7C, CPAMD8, CPD, CPNE2, CPNE5, CPNE7, CPNE8, CPOX, CPQ, CPS1, CPSF6, CPVL, CPXM1, CRBN, CREB1, CREB3L2, CREB3L4, CREBL2, CREBRF, CREG1, CRIPT, CRK, CRLF3, CRNKL1, CROCC, CRTAP, CRYL1, CSDE1, CSNK1G1, CSNK1G3, CSNK2A2, CSPG4, CST3, CST7, CSTA, CSTF2T, CTBP2, CTBS, CTC1, CTDNEP1, CTDP1, CTDSP2, CTPS1, CTSB, CTSG, CTSH, CTSS, CTXND1, CUL4B, CUX1, CWC27, CWF19L2, CXCL8, CXorf65, CYBB, CYBC1, CYBRD1, CYP27B1, CYTH3, CYTH4, CYTL1, D2HGDH, DAD1, DARS1, DAZAP1, DBN1, DBNL, DBP, DBT, DCAF11, DCAF12, DCAF16, DCAF6, DCAF7, DCP2, DCTN2, DDA1, DDIT4, DDX11, DDX21, DDX28, DDX39B, DDX49, DDX5, DDX50, DDX51, DDX56, DDX59, DECR1, DENND3, DENND4B, DENND4C, DENR, DEPDC1B, DERL3, DGCR8, DGKQ, DHODH, DHRS7, DHX33, DIAPH2, DIDO1, DISC1, DISP1, DISP2, DLG1, DLG4, DLGAP5, DLX1, DMAC2, DMAP1, DMTF1, DNAH1, DNAJA1, DNAJB1, DNAJB2, DNAJB9, DNAJC1, DNAJC11, DNAJC19, DNAJC21, DNAJC5B, DNASE2, DNM1, DNMT1, DOCK11, DOCK8, DOCK9, DOK3, DORIP1, DPH1, DPH2, DPH5, DPP3, DPY30, DPYD, DRAM2, DRG1, DSTN, DTX3L, DUS1L, DUS3L, DUSP10, DUSP16, DUSP2, DUSP3, DUSP4, DUSP6, DYM, DYNC1I2, DYNLRB1, DYNLT1, E2F1, E2F2, E2F3, E4F1, EBLN2, EBPL, ECHDC1, ECI2, ECPAS, ECSIT, EDEM1, EEF1A1, EEF1B2, EFL1, EGLN2, EGR1, EGR3, EHD4, EIF1, EIF1B, EIF2A, EIF2AK3, EIF2B2, EIF2D, EIF2S2, EIF2S3, EIF3A, EIF3D, EIF3E, EIF3F, EIF3H, EIF3L, EIF4A1, EIF4A2, EIF4B, EIF4E3, EIF4G1, ELFN2, ELL, ELMO1, ELOVL5, EMC7, EME2, EML6, ENOSF1, ENTR1, EOGT, EP400, EPB41, EPG5, EPM2AIP1, EPS15, ERAP1, ERF, ERG28, ERGIC3, ERICH1, ERLEC1, ERMN, ERMP1, ERN1, ERP29, ERP44, ERVK3-1, ESCO1, ESD, ESYT3, ETFA, ETFDH, ETNK1, ETV4, ETV5, EVI2A, EVI2B, EWSR1, EXOC2, EXOC4, EXOG, EXOSC2, EXOSC4, EXOSC6, EXT2, EYA3, F11R, F13A1, F2RL3, F8, FAAP100, FAAP20, FAF1, FAM120C, FAM124A, FAM220A, FAM229A, FAM53B, FAM86B1, FANCA, FANCD2, FASN, FASTK, FBXL4, FBXL6, FBXO10, FBXO34, FBXO41, FBXO5, FBXO8, FBXO9, FBXW8, FCAR, FCGR2A, FCGRT, FCHSD2, FDFT1, FERMT1, FGD6, FGFRL1, FHIP2B, FIG4, FIGNL1, FKBP11, FKBP7, FLI1, FLNA, FLOT1, FNBP1, FNDC3A, FNDC3B, FNIP2, FNTA, FOS, FOSB, FOSL1, FOSL2, FOXK2, FOXN3, FOXO3, FOXO4, FOXRED1, FOXRED2, FRAT2, FRRS1, FUBP1, FUCA1, FUS, FUT4, FUT8, FXR1, FYN, FYTTD1, G2E3, GAB1, GAB2, GAB3, GABARAPL2, GAK, GALK2, GALNT10, GALNT3, GAS6, GATD1, GCC1, GDE1, GDI2, GDPD3, GEMIN2, GEN1, GET1, GFI1, GGA1, GGNBP2, GGT1, GID4, GIGYF1, GIMAP2, GIMAP6, GINS4, GIPR, GJB2, GK5, GKAP1, GLB1, GLG1, GLI4, GLRX, GMCL1, GMFG, GMIP, GMPR2, GNA13, GNAS, GNL2, GNL3L, GNPAT, GNPTAB, GNS, GOLGA4, GOLGA6L7, GOLGA7, GOLGA7B, GOLGA8J, GOLGA8K, GOLGA8Q, GOLGA8S, GOLPH3L, GP1BA, GPATCH2, GPATCH4, GPBP1, GPBP1L1, GPC2, GPCPD1, GPN1, GPNMB, GPR107, GPR132, GPR180, GPRIN3, GPSM2, GPX1, GRAMD4, GRIN2C, GRIP1, GRWD1, GSDMD, GSE1, GTF2B, GTF2E2, GTF2F2, GTF3C4, GTPBP3, GYG1, GYPC, H1-0, H2AC6, H2BC21, H3-3A, HACD4, HADH, HADHA, HADHB, HAUS4, HAUS5, HAUS7, HBP1, HCFC1, HCFC2, HCK, HDAC2, HDAC5, HDAC8, HDLBP, HEATR1, HEBP1, HELB, HELLS, HEMK2, HERC4, HERC5, HERPUD1, HERPUD2, HEXA, HEXB, HGS, HHEX, HIBADH, HIGD2A, HINT1, HINT3, HIPK1, HLA-A, HLA-B, HLA-C, HLA-DOB, HLA-E, HLF, HMG20A, HMGB2, HMGCL, HMGCR, HMMR, HNMT, HNRNPC, HNRNPDL, HOXA11, HOXA13, HPF1, HPS3, HRAS, HS3ST2, HSD17B11, HSD17B4, HSF4, HSH2D, HSP90B1, HSPA12B, HSPA1B, HSPA8, HTATIP2, HTR2B, HTRA4, HUS1, HYLS1, IARS1, IBA57, ID2, IDH1, IER2, IER5, IFI16, IFI6, IFIH1, IFIT1, IFNGR2, IFT46, IFT74, IFTAP, IGBP1, IGFBP7, IGIP, IGLL1, IK, IKBKB, IKBKE, IKBKG, IL10RA, IL10RB, IL11RA, IL13RA1, IL16, IL17RA, IL17RE, IL18, IL18BP, IL27RA, IL2RB, IL2RG, IL6R, ILRUN, IMPDH2, INAVA, INF2, ING1, ING4, INKA2, INPP5E, INSIG1, INTS10, INTS13, INTS6, INTS8, INVS, IPO7, IQCE, IQGAP2, IRAG2, IRAK2, IRF2, IRF2BP1, IRS2, ISCA2, ISG20L2, ISYNA1, ITFG1, ITGAD, ITGAX, ITGB1, ITM2B, ITM2C, ITPKB, ITPKC, ITPR3, ITPRID2, ITPRIP, JADE3, JAK1, JAK2, JAZF1, JDP2, JMJD4, JMJD7-PLA2G4B, JMY, JUN, JUNB, JUND, KANK1, KAT14, KAT2A, KAT2B, KAZALD1, KBTBD7, KCMF1, KCNAB3, KCNC4, KCNE3, KCNQ1, KCP, KCTD1, KCTD21, KCTD7, KDELR1, KDELR2, KDM1B, KDM5B, KEL, KGD4, KHNYN, KIAA0319L, KIF15, KIF18A, KIF20A, KIF26B, KIF4A, KIFBP, KIFC2, KIFC3, KIZ, KLHL12, KLHL17, KLHL18, KLHL2, KLHL24, KLHL5, KLHL6, KMT5B, KNTC1, KPNA4, KRABD3, KRCC1, KRI1, KRTCAP2, KTN1, KYAT1, LACC1, LACTB, LACTB2, LAMP2, LAPTM4A, LASP1NB, LCMT1, LCMT2, LDAF1, LDAH, LDHB, LEMD2, LEO1, LEPR, LEPROTL1, LETM1, LETMD1, LGALS12, LHPP, LIAS, LIG1, LIMA1, LIN54, LINS1, LIPA, LITAF, LIX1L, LMAN2L, LMBRD1, LMF2, LMO7, LNX2, LOC102724159, LOC122539214, LRIF1, LRMDA, LRP10, LRP11, LRP8, LRRC14, LRRC18, LRRC3, LRRC45, LRRC8D, LRRCC1, LRRFIP1, LRRFIP2, LSG1, LSM2, LSM3, LSP1, LSS, LTA4H, LTAP1, LTB4R, LTB4R2, LTBP4, LTO1, LTV1, LUC7L2, LY6G5B, LZTS1, MAEA, MAFF, MAFK, MAGED1, MAGED2, MAK16, MAN2A1, MAN2C1, MANBA, MAP1S, MAP2K5, MAP3K20, MAP3K4, MAP3K5, MAP3K6, MAP4K4, MAP4K5, MAPK14, MARF1, MARK3, MARK4, MARS2, MAS1, MASP2, MAST1, MAT2A, MAT2B, MBNL2, MBTPS1, MC1R, MCCC1, MCEE, MCM3, MCM4, MCM5, MCM7, MCOLN1, MCTP2, MCTS1, MCUB, MDC1, MDH1, MDM2, MEA1, MEAF6, MED14, MED21, MED22, MED28, MED8, MEF2D, MERTK, METTL1, METTL14, METTL6, METTL9, MEX3B, MEX3C, MFAP1, MFAP4, MFF, MFSD1, MFSD2A, MGAT4A, MGME1, MGRN1, MGST1, MGST2, MGST3, MICA, MICAL1, MICB, MIDEAS, MIEF1, MIMS2, MITD1, MKRN1, MKRN2, MLLT3, MLLT6, MMADHC, MMP14, MMP2, MMP25, MMUT, MNAT1, MND1, MNMIP1, MNT, MOAP1, MOB3A, MOCS3, MORC3, MORF4L1, MOSPD2, MOSPD3, MPP7, MPZL1, MR1, MRNIP, MROH1, MRPL10, MRPL18, MRPL33, MRPL38, MRPL4, MRPL45, MRPL55, MRPL9, MRPS14, MRPS17, MRTO4, MS4A3, MS4A7, MSH3, MSL3, MSMO1, MSRB2, MSRB3, MSTO1, MTA3, MTFR1, MTG1, MTHFD2, MTIF2, MTIF3, MTMR12, MTSS1, MUC19, MXI1, MYB, MYBBP1A, MYC, MYH7B, MYL5, MYL6B, MYNN, MYO19, MYO7A, MYO7B, MYO9B, MYORG, MYRF, MYSM1, MZF1, NAA60, NAB2, NABP1, NACA, NADSYN1, NAP1L1, NARS1, NBAS, NBDY, NBEAL2, NBPF15, NBR1, NCAPD2, NCDN, NCF4, NCK1, NCLN, NCOA5, NCOA6, NCR3LG1, NDC80, NDE1, NDFIP1, NDOR1, NDRG3, NDUFA1, NDUFA11, NDUFA12, NDUFAF2, NDUFB4, NDUFB5, NDUFS2, NDUFS4, NDUFV2, NEGR1, NEIL3, NEK2, NEK7, NEK8, NELFCD, NEO1, NEURL1B, NEURL4, NFATC2IP, NFE2, NFE2L2, NFIL3, NFKB1, NFKBID, NFKBIL1, NFRKB, NFU1, NGLY1, NINL, NIP7, NIPAL3, NIPSNAP2, NIPSNAP3A, NISCH, NKAP, NKG7, NLK, NLRC5, NLRP1, NMI, NMT2, NNT, NOA1, NOC2L, NOC4L, NOG, NOL6, NOLC1, NOM1, NOP2, NOP53, NOP56, NOTCH1, NOXA1, NPC2, NPIPB15, NPIPB4, NPIPB5, NPM1, NR1D2, NR3C1, NR4A1, NRBP1, NRBP2, NRDC, NREP, NRP2, NRROS, NSA2, NSF, NSMCE1, NSMCE2, NSMF, NSUN2, NSUN5, NT5DC2, NT5DC3, NTAN1, NTNG2, NUB1, NUCB2, NUDT8, NUDT9, NUMA1, NUMBL, NUPR1, NXF1, NXN, NXT2, OARD1, OAS3, OGFR, OLA1, OMA1, OPLAH, OPTN, OS9, OSBP, OSBPL1A, OSER1, OSGEPL1, OST4, OSTC, OSTF1, OSTM1, OTUD1, OTUD3, OXA1L, P2RX1, P2RX7, P2RY11, P2RY2, PABIR2, PABPC1, PAFAH2, PAIP1, PAIP2, PAK1, PAM, PAM16, PANK1, PAPLN, PAPSS1, PAQR8, PARP10, PARP16, PASK, PBX3, PBXIP1, PCBD1, PCBP2, PCCA, PCCB, PCGF1, PCM1, PCMTD1, PCNP, PCNT, PCNX3, PCSK7, PCTP, PCYOX1, PDCD10, PDCD4, PDCD7, PDE12, PDE4B, PDE4D, PDE4DIP, PDE6G, PDIA6, PDK1, PDLIM7, PDS5A, PDXDC1, PDZD11, PDZD7, PDZD8, PEF1, PELP1, PER1, PER2, PEX12, PEX6, PFAS, PFDN5, PFKFB3, PFKL, PGBD2, PGBD4, PGBD5, PGP, PHACTR4, PHAF1, PHF20, PHF21A, PHF3, PHGDH, PHKB, PHKG2, PHRF1, PHYH, PIAS1, PIBF1, PIDD1, PIEZO1, PIGC, PIGK, PIGL, PIGP, PIGQ, PIGU, PIGW, PIK3CG, PIK3IP1, PIK3R1, PIM1, PIN4, PIP4P2, PIP5K1B, PIR, PITPNC1, PKD1, PKD2, PKM, PKMYT1, PKN1, PLA2G15, PLA2G4A, PLAUR, PLCB2, PLCG2, PLD1, PLD6, PLEC, PLEK, PLEKHF2, PLEKHG2, PLEKHN1, PLIN4, PLK3, PLOD1, PLOD3, PLPBP, PLXNB1, PLXNB3, PM20D2, PML, PMPCB, PNISR, PNPLA8, PNRC1, PNRC2, POC1A, POC5, POLB, POLDIP3, POLE, POLE2, POLK, POLR1A, POLR1D, POLR2A, POLR2G, POLR3GL, POLR3H, POM121, POP1, POU2F2, PPA1, PPARG, PPARGC1A, PPARGC1B, PPCDC, PPIC, PPID, PPIF, PPIL2, PPIL4, PPM1D, PPM1H, PPM1K, PPP1CC, PPP1R15A, PPP1R16A, PPP1R18, PPP1R21, PPP1R3B, PPP1R7, PPP2CB, PPP2R5A, PPP2R5C, PPP2R5D, PPP4R3B, PPRC1, PPT1, PPWD1, PQBP1, PRAM1, PRCP, PRDM8, PRDX5, PREPL, PRKAG1, PRKAR1A, PRKCE, PRKDC, PRKRA, PRMT2, PRMT6, PRMT7, PROCR, PROSER3, PRPSAP2, PRR11, PRR22, PRR3, PRRC2C, PRRG4, PRRT4, PRSS53, PSAP, PSD4, PSEN1, PSMB5, PSMB9, PSMC6, PSMD10, PSME1, PSMG2, PSMG3, PSMG4, PSPH, PSPN, PSRC1, PSTPIP2, PTGR3, PTP4A3, PTPN12, PTPN2, PTPN22, PTPN3, PTPN7, PTPRA, PTPRE, PTPRF, PTTG1, PTTG1IP, PUF60, PUM2, PURA, PUS1, PUS7, PXK, PYCR3, QARS1, QPRT, QRSL1, QSOX2, QTRT1, QTRT2, RAB11A, RAB13, RAB17, RAB23, RAB32, RAB33B, RAB3D, RAB3GAP1, RAB3GAP2, RAB44, RAB4A, RAB5B, RAB6A, RAB7B, RABEP1, RABGAP1, RAC1, RACGAP1, RACK1, RAD51D, RAD9A, RAI1, RALA, RALB, RALBP1, RALGDS, RAP1A, RAP1GDS1, RAP2A, RAPGEFL1, RARA, RARG, RASGRP2, RAVER1, RB1CC1, RBBP5, RBBP6, RBM12, RBM19, RBM22, RBM28, RBM3, RBM38, RBM48, RBM7, RBMX2, RBP5, RBX1, RCAN1, RCBTB1, RCC1, RCL1, RCN1, RCSD1, RDX, RECK, RECQL4, REEP5, RELA, RELT, REPS2, REST, RETREG2, RETREG3, REX1BD, REXO1, RFC1, RFFL, RFT1, RFWD3, RFX3, RFX8, RGS10, RGS16, RGS18, RGS2, RHBDD3, RHOT1, RHOT2, RHPN1, RIC8B, RIMKLB, RIOX1, RIPK3, RIT1, RNASE3, RNASEH2B, RNASEL, RNF111, RNF113A, RNF114, RNF122, RNF126, RNF13, RNF130, RNF135, RNF144A, RNF166, RNF170, RNF181, RNF19A, RNF19B, RNF20, RNF38, ROCK1, RORB, RPAP3, RPE, RPF2, RPGR, RPL10, RPL10A, RPL11, RPL12, RPL13, RPL13A, RPL14, RPL15, RPL18A, RPL19, RPL21, RPL22, RPL23, RPL23A, RPL24, RPL26, RPL27, RPL27A, RPL29, RPL3, RPL30, RPL31, RPL32, RPL34, RPL35, RPL35A, RPL36A, RPL36AL, RPL37, RPL37A, RPL38, RPL39, RPL4, RPL41, RPL5, RPL6, RPL7, RPL7A, RPL9, RPLP0, RPLP1, RPS10, RPS11, RPS12, RPS13, RPS14, RPS15A, RPS16, RPS17, RPS18, RPS19, RPS2, RPS20, RPS23, RPS24, RPS25, RPS26, RPS27, RPS27A, RPS28, RPS29, RPS3, RPS3A, RPS4X, RPS5, RPS6, RPS7, RPS8, RPS9, RPSA, RPUSD4, RRAGD, RRP1, RRP12, RRP7A, RRS1, RSBN1, RSKR, RSL1D1, RSL24D1, RSRC2, RSRP1, RTCA, RTF2, RTL10, RTL6, RTN3, RTRAF, RUFY1, RUMY1, RWDD1, S100A10, S100A4, S100PBP, S1PR3, SACK1D, SACK1G, SACS, SAMD10, SAMTOR, SAP18, SAP30L, SAPCD1, SARAF, SARS1, SAT1, SAT2, SCAF4, SCAF8, SCAPER, SCARB1, SCARB2, SCCPDH, SCD5, SCLT1, SCMH1, SCP2, SCPEP1, SCRIB, SCYL2, SDC4, SDCCAG8, SDE2, SDF2, SEC11A, SEC14L1, SEC16A, SEC23A, SEC24A, SEC31A, SEC63, SELENOF, SELENOI, SELENOO, SELL, SELPLG, SEMA4C, SENP7, SEPTIN7, SERF2, SERINC1, SERINC3, SERINC5, SERP1, SERPINA1, SERPINB6, SERPINI1, SERTAD3, SESN1, SESN3, SETD1A, SETD1B, SETD2, SETDB2, SEZ6L2, SF1, SFI1, SFPQ, SFSWAP, SFXN2, SGF29, SGK1, SGSM2, SH2B3, SH3BGRL, SH3BP2, SH3GLB1, SH3KBP1, SH3PXD2A, SH3RF3, SH3TC1, SHISA2, SHOX2, SIAE, SIRT1, SIRT2, SIRT4, SIRT6, SIRT7, SIVA1, SKIC2, SLA, SLC12A9, SLC16A3, SLC16A6, SLC17A5, SLC17A9, SLC19A1, SLC1A3, SLC22A4, SLC23A2, SLC25A13, SLC25A16, SLC25A22, SLC25A26, SLC25A28, SLC25A29, SLC25A3, SLC25A30, SLC25A35, SLC25A38, SLC25A43, SLC26A9, SLC29A1, SLC29A2, SLC2A1, SLC2A3, SLC35A1, SLC35A5, SLC35E3, SLC39A11, SLC39A4, SLC40A1, SLC43A3, SLC44A1, SLC49A3, SLC5A6, SLC6A6, SLC75A1, SLC7A11, SLC7A5, SLC7A6, SLC9A3, SLC9A8, SLC9D1, SLCO3A1, SLCO4A1, SLF2, SLFN13, SLPI, SMAD2, SMAD3, SMAD4, SMARCA4, SMARCD2, SMC4, SMDT1, SMIM14, SMIM20, SMIM26, SMIM3, SMNDC1, SMOX, SMPD4, SMS, SNAP23, SNAPC3, SNAPC4, SNRK, SNRNP48, SNRNP70, SNTB1, SNTB2, SNW1, SNX10, SNX14, SNX16, SNX2, SNX20, SNX22, SNX27, SNX3, SNX32, SNX4, SNX5, SNX6, SOCS5, SOCS7, SON, SORCS2, SORL1, SOS1, SOS2, SOWAHD, SP100, SPACA6, SPART, SPAST, SPATA12, SPATC1, SPATS2, SPDYE16, SPG21, SPHK2, SPIN1, SPMIP1, SPOP, SPRED2, SPRY2, SPRY4, SPTLC1, SPTLC2, SQLE, SRD5A1, SREBF1, SREK1, SRF, SRP14, SRPK2, SRPK3, SRRM2, SRRT, SRSF10, SRSF11, SRSF2, SRSF5, SRSF6, SRSF7, SSBP4, SSH3, SSR2, SSR4, ST13, ST3GAL1, ST3GAL4, ST6GAL1, ST7, STAC, STAG2, STAG3, STAMBPL1, STAT3, STAT5A, STAU2, STIM1, STING1, STK24, STK3, STK36, STK38, STK39, STN1, STOX2, STRBP, STRIP2, STT3A, STX12, STX2, STX6, STX7, STX8, STYXL1, SUCLA2, SUCLG1, SUCLG2, SUDS3, SUGT1, SULT1A1, SUMF2, SUMO2, SUPT3H, SURF1, SURF6, SYF2, SYNGAP1, SYS1, SYT11, SYTL1, SZT2, TAB2, TACC1, TADA2B, TAF12, TAF1A, TAF1C, TAF5, TAF7, TANK, TAOK3, TAP1, TARBP1, TARS1, TARS3, TASL, TASOR2, TATDN1, TAX1BP1, TBC1D1, TBC1D15, TBC1D22B, TBC1D23, TBC1D24, TBC1D2B, TBCA, TBCD, TBL1X, TBL1XR1, TBL2, TBL3, TC2N, TCAIM, TCERG1, TCF12, TCFL5, TCIRG1, TDG, TDRD3, TDRD9, TEAD3, TEDC1, TELO2, TENT2, TENT4B, TENT5C, TEPSIN, TERF2IP, TERT, TESMIN, TFE3, TFR2, TFRC, TGIF1, THAP11, THAP2, THAP3, THBS3, THEM4, THG1L, THOC7, THOP1, THRAP3, THYN1, TICRR, TIFA, TIMM23B, TIMM9, TIMP1, TIMP2, TIPARP, TKT, TLE2, TLE3, TLE4, TLK2, TLN2, TM2D3, TM7SF3, TM9SF2, TMBIM1, TMC6, TMC8, TMCO1, TMED3, TMED9, TMEM106C, TMEM120A, TMEM120B, TMEM121B, TMEM123, TMEM138, TMEM143, TMEM14C, TMEM170A, TMEM175, TMEM177, TMEM185B, TMEM201, TMEM219, TMEM230, TMEM242, TMEM259, TMEM263, TMEM38A, TMEM38B, TMEM39A, TMEM59, TMEM60, TMEM63C, TMEM68, TMEM79, TMEM86B, TMLHE, TMOD3, TMT1A, TMX4, TNF, TNFAIP1, TNFAIP3, TNFRSF10D, TNFRSF12A, TNFRSF13C, TNFRSF14, TNFSF10, TNIK, TNK1, TNKS, TNN, TNNT1, TNPO1, TNPO2, TNPO3, TNRC18, TOB2, TOE1, TOMM40, TOMM40L, TOMM7, TONSL, TOP1MT, TOP2A, TOR1B, TP53, TPBG, TPCN1, TPCN2, TPMT, TPP1, TPT1, TRA2B, TRABD, TRAF3IP2, TRAF3IP3, TRAF4, TRAIP, TRAPPC1, TRIB3, TRIM11, TRIM23, TRIM26, TRIM27, TRIM3, TRIM37, TRIM4, TRIM41, TRIM46, TRIM59, TRIM66, TRIM69, TRIM71, TRIP11, TRMT10C, TRMT1L, TRMT2A, TRMT6, TRMT61A, TSC22D1, TSC22D2, TSC22D3, TSLIG2, TSNARE1, TSPAN14, TSPAN32, TSPAN33, TSPAN5, TSPOAP1, TSR1, TTC27, TTC3, TTC31, TTC34, TTC7A, TTC9C, TTN, TTPAL, TUBD1, TUBGCP5, TUBGCP6, TUT7, TWNK, TWSG1, TXNDC12, TXNIP, TXNL1, TYRO3, TYW1, TYW3, U2AF1, U2SURP, UAP1L1, UBA52, UBAC2, UBALD1, UBALD2, UBAP1L, UBAP2L, UBE2A, UBE2C, UBE2G2, UBE2H, UBE2L6, UBE2R2, UBE4B, UBIAD1, UBQLN2, UBR2, UBXN1, UBXN11, UBXN2B, UBXN7, UBXN8, UCKL1, UFC1, UFSP2, UGP2, UHRF1, UIMC1, ULK3, UNC5C, UNG, UPF3B, UPP1, UQCRB, UQCRC2, UQCRH, URB1, URB2, URGCP, USF2, USO1, USP18, USP28, USP36, USP4, USP40, UST, UTP15, UTP20, UVSSA, UXT, VAMP4, VAMP8, VARS1, VARS2, VAT1, VAV3, VBP1, VCPIP1, VEGFA, VENTX, VIM, VIPAS39, VKORC1, VLDLR, VPS35, VPS37A, VPS4B, VPS54, VTI1B, VWCE, WAC, WASF2, WBP1L, WDR18, WDR41, WDR43, WDR47, WDR48, WDR6, WDR62, WDR73, WDR74, WDR81, WDR83OS, WDR90, WDSUB1, WDTC1, WHAMM, WIZ, WSB1, XPO4, XPOT, XRCC2, XRCC3, XRN2, XYLB, YEATS2, YIPF3, YIPF4, YJU2, YJU2B, YPEL2, YPEL5, YY1, ZBED11, ZBED8, ZBTB18, ZBTB24, ZBTB34, ZBTB41, ZBTB6, ZC3H15, ZC3H4, ZC3H6, ZCCHC7, ZCCHC9, ZDHHC20, ZDHHC8, ZER1, ZFAND3, ZFP1, ZFP41, ZFPM1, ZFYVE1, ZFYVE9, ZGPAT, ZGRF1, ZHX2, ZKSCAN1, ZKSCAN4, ZMAT2, ZMIZ2, ZMYM4, ZNF121, ZNF133, ZNF143, ZNF169, ZNF17, ZNF182, ZNF184, ZNF197, ZNF2, ZNF202, ZNF26, ZNF260, ZNF277, ZNF280C, ZNF316, ZNF324, ZNF324B, ZNF326, ZNF331, ZNF335, ZNF35, ZNF385A, ZNF426, ZNF436, ZNF444, ZNF449, ZNF451, ZNF469, ZNF529, ZNF530, ZNF548, ZNF551, ZNF552, ZNF581, ZNF587, ZNF587B, ZNF596, ZNF598, ZNF616, ZNF628, ZNF629, ZNF652, ZNF654, ZNF655, ZNF672, ZNF70, ZNF721, ZNF749, ZNF766, ZNF775, ZNF776, ZNF778, ZNF780A, ZNF789, ZNF830, ZNF850, ZNF92, ZNG1A, ZNG1C, ZNRD2, ZRANB1, ZSCAN25, ZSCAN26, ZSCAN31, ZSCAN5A, ZSWIM3, ZYG11A, ZZZ3
